Paper: PMC12436642
Source: Rummagene, which extracts columns of genes from supplementary tables. Genes are given as human symbols even where the study used another organism, and not in the table's order.

Column: 44318_2025_526_MOESM2_ESM.xlsx-Sheet1-Unnamed_0
Genes (28): BICDL1 C22orf23 C8orf82 CDT1 CSH2 ESF1 FRG2 H2AC17 H2BC26 KAT2A LGALS7B MDM4 PCGF3 PIAS1 PRPF19 RASA4B RPL13 SAE1 SLC16A13 SMARCD1 SRSF2 SUMO2 TNS2 TP53I13 TYW1B UBA2 USP7 WDR5

Column: 44318_2025_526_MOESM2_ESM.xlsx-Sheet1-Unnamed_1
Genes (27): BICDL1 C8orf82 CCND2 CDS2 CSH2 FFAR1 FRG2 GFUS GTPBP2 H2BC26 KAT2A LGALS7B MDM4 METTL2B PIAS1 PPM1D RASA4B RPL13 SLC16A13 SRSF2 SS18 SUMO2 TNS2 TP53I13 TYW1 USP7 WDR5

Column: 44318_2025_526_MOESM2_ESM.xlsx-Sheet1-Unnamed_2
Genes (18): BICDL1 C8orf82 CSH2 FRG2 H2BC26 KAT2A LGALS7B MDM4 PIAS1 RASA4B RPL13 SLC16A13 SRSF2 SUMO2 TNS2 TP53I13 USP7 WDR5

Column: 44318_2025_526_MOESM2_ESM.xlsx-Sheet1-Unnamed_3
Genes (1052): ABL2 ABLIM1 ABRACL ACADVL ACAN ACTA1 ACTA2 ACTB ACTG2 ACTN1 ADAM19 ADAM9 ADD3 ADGRA3 ADGRG1 ADIPOR1 ADM ADRM1 AGPAT5 AIMP1 AK5 AKAP12 AKAP9 AKR1B1 AKR7A2 AKTIP ALDH1A3 AMD1 ANAPC16 ANGPT2 ANKH ANKRD11 ANP32A ANP32B ANP32E ANXA1 ANXA2 ANXA5 AP2S1 APBB2 APCDD1 ARC ARF4 ARF6 ARG2 ARHGAP22 ARHGDIA ARID5B ARL2BP ARL4C ARL6IP1 ARPC1A ARPC1B ARPC2 ARPC5L ARRDC3 ART5 ASAP1 ASF1B ASPH ATAD2 ATF3 ATF4 ATOH8 ATOX1 ATP1B1 ATP1B3 ATP5F1A ATP5MC1 ATP5MC2 ATP5ME ATP5MG ATP5MJ ATP6V0B ATP6V0E1 ATP6V1G1 ATRAID AURKAIP1 AURKB AUTS2 AXL B2M BACE2 BAMBI BCAR1 BCL2L11 BCL7C BID BIRC5 BLOC1S1 BMERB1 BMP4 BMP7 BNIP3L BOLA3 BPGM BRD2 BRD7 BRI3 BTBD1 BTG1 C11orf96 C12orf75 C19orf53 C1QBP C1orf198 CA11 CADM1 CALD1 CALM1 CALU CAP1 CAPN2 CAPNS1 CAV1 CAV2 CAVIN1 CBFB CBLN1 CBX1 CBX3 CBX5 CCDC137 CCDC71L CCDC80 CCDC85B CCDC92 CCL2 CCL5 CCL7 CCN1 CCN2 CCN4 CCNB1 CCND1 CCND2 CCNE1 CCT3 CCT6A CD44 CD59 CD63 CD9 CD99 CDC20 CDC25B CDC37 CDC42EP3 CDC42EP5 CDC50B CDCA5 CDH2 CDK6 CDKN1A CDV3 CDX2 CEBPB CEBPD CELF2 CENPA CENPF CEP112 CEP78 CFL1 CHCHD10 CHCHD2 CHD1 CHD9 CHLSN CHMP1B CHST2 CIRBP CITED2 CITED4 CKAP4 CKB CKLF CKS1B CKS2 CLIC1 CLIC4 CLMN CLMP CLPTM1L CLSPN CLTA CMTM3 CMTM6 CNN3 CNOT7 COL12A1 COL1A1 COL3A1 COL5A1 COL5A2 COL5A3 COL6A1 COL6A2 COL8A1 COL9A3 COLEC12 COPRS COPS8 CORO1C COTL1 COX6C COX8A COXFA4 CPE CPSF6 CRABP2 CREB3L1 CRELD2 CREM CRIP2 CRLF1 CRTAC1 CSDE1 CSNK1A1 CSRP1 CSRP2 CST3 CTDSPL CTHRC1 CTNNB1 CTSA CTSB CTSC CTSD CTSL CXCL14 CXCL3 CXCL8 CXCR4 CXXC5 CYB5R3 CYBA CYCS CYP24A1 CYRIB CYSTM1 CYTL1 DAB2 DAP DAXX DBF4 DBI DBP DCBLD2 DCTPP1 DCUN1D4 DCUN1D5 DCXR DDIT4 DDR2 DDX18 DDX60L DEK DENR DFFA DHRS3 DIRAS3 DKC1 DKK2 DKK3 DMKN DNAJB6 DNAJC2 DNMT1 DNPH1 DOK1 DRC10 DSTN DSTYK DUS1L DUSP1 DUSP14 DUSP4 DUSP5 DUSP9 DUT DYNC2I2 DYNLRB1 EBF1 EBNA1BP2 ECM1 EDNRA EEF1A1 EEF1B2 EEF2 EFEMP2 EFHD2 EGFR EHD2 EI24 EID1 EIF2AK4 EIF3L EIF4B EIF4EBP1 EIF4G2 ELOB ELOC EMP2 EMP3 ENO1 EPN1 ERCC1 ERH ERRFI1 ERVMER34-1 ESF1 ETF1 ETFB ETV4 EVA1A F12 F3 FABP4 FABP5 FAM107B FAM114A1 FAM171B FAM174C FAM3C FAM43A FAM89A FBN1 FBXO32 FDPS FGF1 FGFR1 FHL1 FHL2 FJX1 FLNA FLRT2 FN1 FOS FOSL1 FOSL2 FOXC1 FSCN1 FSD1 FST FSTL1 FTH1 FTL FUCA2 FUS FXYD5 FZD10 G0S2 GADD45A GADD45B GAMT GAS1 GAS6 GCSH GDF15 GEM GET1 GGCT GIPC1 GLIPR1 GLIPR2 GLIS3 GLO1 GLRX GMFB GNG11 GNG12 GNG5 GNL1 GPM6B GSN GSTO1 GTF2I H1-0 H1-10 H2AC6 H2AJ H2AZ1 H2AZ2 H3-3A H4C3 HAND2 HBEGF HCFC1R1 HDDC2 HDGF HELLS HERPUD1 HES1 HES4 HEXIM1 HEY1 HEY2 HHIP HIC1 HLA-A HLA-C HM13 HMCN1 HMGB1 HMGB2 HMGN1 HMGN2 HMGN3 HMOX1 HNRNPA2B1 HNRNPC HNRNPH1 HNRNPU HNRNPUL1 HOMER3 HOXA10 HOXA3 HOXC10 HOXC6 HOXC8 HOXD1 HPS4 HSF1 HSP90AB1 HSPA8 HSPB1 HTRA1 ID1 ID2 ID3 ID4 IER3 IFI44 IFI6 IFIH1 IFIT1 IFIT2 IFIT3 IFITM3 IFRD1 IGF2 IGFBP3 IGFBP4 IGFBP5 IGFBP7 IGFL2 IL11 IMP4 IMPDH2 INA INHBA INSIG1 INSIG2 IPO7 IRX3 ISG15 ISG20L2 ITGA10 ITGA5 ITGAV ITM2C JAG1 JPH4 JUN JUNB KCNG1 KCNMA1 KDELR2 KDELR3 KIAA0040 KIF1A KIF23 KIFC3 KISS1 KLF4 KLF6 KLHDC3 KLHL42 KPNA2 KPNB1 KRT10 KRT19 KRT81 KRTAP2-3 KXD1 LAGE3 LAMA4 LAMTOR1 LAMTOR2 LAPTM4A LAPTM4B LARP6 LBH LDHA LDHB LGALS1 LGALS3 LIMA1 LIMCH1 LIX1 LMNA LMO4 LMO7 LNPEP LOX LOXL1 LOXL2 LPAR1 LRRC59 LRRFIP2 LSAMP LSM3 LSM4 LTBP4 LUC7L3 LYAR LYPLA1 MAFB MAGED1 MAGED2 MALL MALT1 MAP1A MAP1B MAP1LC3B MAP2K3 MARCKS MATR3 MCTP2 MDFIC MDK MED19 MEOX1 MEOX2 MEST MET METRN METTL9 MGLL MGP MICAL2 MIF MKI67 MLF2 MMADHC MMP1 MMP10 MMP24OS MMP3 MOB3B MORF4L2 MPC2 MRGBP MRPL13 MRPL36 MRPS26 MRPS6 MSN MSRA MSX1 MT-CO1 MT-CO2 MT-CO3 MT-ND1 MT-ND2 MT-ND3 MT-ND4 MT-ND5 MT1E MT1F MT1X MT2A MTERF1 MTF2 MYC MYL12A MYL12B MYL6 MYL9 MYLIP MYLK MYO10 MYO1B MYOF MZT2A MZT2B NAA10 NAA38 NABP1 NANS NAV2 NBEAL1 NBL1 NCAM1 NDRG1 NDUFB1 NDUFB10 NDUFC1 NETO2 NF2 NFIA NFIB NFKBIA NME3 NME4 NNMT NOLC1 NOP10 NOP53 NOP56 NPC2 NPTX2 NQO1 NR1H2 NR2F2 NR3C1 NR4A2 NRAS NREP NRP2 NSG1 NT5C3B NT5E NTM NTMT1 NUCKS1 NUCLEOLIN NUDT1 NUDT3 NUPR1 OAF OASL ODC1 OLFM2 ORC6 OSR2 PA2G4 PABPC1 PAFAH1B3 PAMR1 PARP1 PAWR PAX3 PBK PCBP2 PCDH9 PCLAF PCOLCE PCSK1N PDCD6 PDLIM2 PDLIM4 PDLIM7 PDZRN3 PEA15 PELO PERP PEX2 PFN2 PGF PHC2 PHF19 PHGDH PHLDA1 PHLDA2 PHLDA3 PIGC PIGP PIM1 PIM3 PIMREG PIN1 PKIG PKM PLAU PLAUR PLIN2 PLK1 PLOD1 PLOD2 PMAIP1 PMP22 PMVK PNISR PNN PNP POLR2I POLR2J3 POLR2L POMP PON2 POP7 PPDPF PPFIBP1 PPIC PPME1 PPP1R14B PPP1R15A PPP2CB PPP2R5C PRAG1 PRDX3 PRKDC PRPF4 PRR13 PRRT2 PRRX1 PRRX2 PRSS23 PRXL2C PSMA7 PSME1 PSME2 PTCH1 PTEN PTGDS PTHLH PTK2 PTMS PTN PTRHD1 PTTG1IP PXDC1 RAB32 RAB34 RAB3B RAB5IF RAB7A RABAC1 RAC1 RAC3 RAD21 RAI14 RALA RANBP1 RAP1B RASD1 RBM20 RBM39 RBM8A RBMS1 RBMS3 RBMX RBP1 RCN3 RECK REEP3 REXO2 RGCC RGMB RGS10 RGS16 RGS2 RHNO1 RHOBTB3 RHOC RIPK2 RND3 RNF114 RNF115 RNF149 RNF187 RNPS1 ROBO1 RPL10 RPL10A RPL11 RPL12 RPL13A RPL15 RPL17 RPL21 RPL27 RPL28 RPL31 RPL36A RPL37A RPL39L RPL6 RPL7 RPL7A RPS13 RPS15A RPS16 RPS18 RPS19BP1 RPS2 RPS26 RPS27 RPS27A RPS27L RPS28 RPS29 RPS3 RPS4X RPS5 RPS7 RPSA RPSA2 RRAS RRBP1 RRM2 RRP1B RSU1 RTL8C RTN4 RUSC1 S100A10 S100A11 S100A13 S100A2 S100A4 SAA1 SAMD11 SAT1 SCD SCT SDC2 SELENOH SELENOT SELENOW SERINC2 SERPINE1 SERPINE2 SERPINH1 SERTAD4 SESTD1 SF3B6 SFPQ SFRP1 SFRP4 SGCB SGK1 SH3BGRL3 SH3GL1 SH3GLB1 SHISA2 SIRPA SKA2 SLBP SLC16A3 SLC16A6 SLC17A5 SLC18A2 SLC20A2 SLC25A13 SLC25A39 SLC35D3 SLC39A6 SLC3A2 SLC4A7 SLC50A1 SLC52A2 SLIT3 SLN SMAGP SMAP2 SMARCD3 SMC2 SMC4 SMIM19 SMYD3 SNAI2 SNRNP70 SNRPB SNRPD1 SNU13 SNX3 SNX9 SOCS1 SOCS2 SOCS3 SOX4 SOX8 SPARC SPATS2L SPHK1 SPOCD1 SPOCK1 SPRY2 SQLE SRGAP1 SRGAP3 SRM SRRM1 SRRM2 SRSF1 SRSF11 SRSF2 SRSF3 SRSF6 SRSF7 SSR2 SSR3 SSRP1 STARD3NL STARD7 STAT1 STC1 STC2 STING1 STK17A STK38L STMN1 STOML2 STRAP SUCO SUGCT SULF2 SUMO2 SUPT16H SURF2 SUZ12 TAF7 TAF9 TAGLN TAGLN2 TAX1BP1 TBCC TBX3 TCEA1 TCEAL9 TCF4 TENM3 TENT5A TEX30 TGFB1 TGFB1I1 TGFBI TGFBR1 TGIF1 TGM2 THAP5 THBS1 THY1 TIMP2 TIMP3 TIPARP TLE1 TLE3 TLE4 TMA7 TMEM100 TMEM106C TMEM123 TMEM134 TMEM147 TMEM14A TMEM14B TMEM160 TMEM184C TMEM256 TMEM45A TMEM47 TMEM70 TMSB10 TMSB4X TNC TNFAIP2 TNFRSF12A TNFRSF1A TNFRSF21 TNMD TOMM22 TOMM40 TOP2A TP53I11 TPBG TPD52L1 TPM1 TPM2 TPM3 TPM4 TPT1 TPX2 TRAM1 TRAPPC1 TRIB1 TRMT112 TRPS1 TSC22D1 TSEN54 TSHZ2 TSPAN5 TSPO TUBA1A TUBA1C TWSG1 TXNDC17 TXNRD1 TYMS U2SURP UACA UAP1 UBE2C UBE2Q1 UBE2S UBL3 UBTD1 UCHL1 UHMK1 UNKL UQCR10 UQCRB USP1 USP46 UXT VASN VAT1 VGF VIM VMA21 VMP1 VOPP1 WDR1 WDR45B WIF1 WIPI1 WLS WNT16 WWC3 WWTR1 XBP1 XRCC6 XYLT1 YBX1 YES1 YIF1A YIPF3 YPEL5 YRDC YWHAB YWHAH ZC3HAV1 ZDHHC12 ZEB1 ZFAND5 ZFHX3 ZFHX4 ZFP36 ZFP36L1 ZFP36L2 ZIC1 ZNF22 ZNF385D ZNF503 ZNF704 ZNF706 ZPR1 ZWINT ZYX

Column: 44318_2025_526_MOESM5_ESM.xlsx-CRISPR_Dataset-Gene_Compound
Genes (143): AEBP2 ARHGEF33 B3GNT7 BACE1 BAZ2B BHMT BRD9 BUB3 C2CD2L C8orf82 CAPZA1 CCDC59 CCDC62 CCNG1 CD27 CDH11 CDK5RAP2 CDKN2B CDS1 CEMP1 CFAP119 CHRNA4 COMMD5 COPS8 COX8C CPLX2 CRH CSTB DLEU7 DTL EEF1D EID3 ENPP6 EYA1 FBXO21 FGF20 FNDC10 FOXC2 GADL1 GARIN1A GASK1A GDAP1 GLG1 GLI4 GPRIN2 GRINA H2BC10 HBM HOXA2 HOXA6 HOXD8 IFNA7 IFRD1 IMMP2L IRX4 KLK8 KRTAP9-8 LCE2B LGALS7B LRRC26 LRRN3 LSM14B LYAR MANBAL MAT2B MCCD1 MEOX2 MICA MICALL2 MROH6 NIPAL2 NOP14 NPTX1 OR51A4 ORAI2 OTUD6B PCGF3 PFKL PIAS1 PKP3 POLR1B PPT2 PREP PRIMPOL PRRG3 PSAT1 PSCA PSKH2 PXMP2 RASEF RBBP9 RGS9 RIDA RNF212 RPS21 RSPH1 SACS SCX SELENOO SLC2A12 SLC49A3 SLC4A1AP SLC9A1 SMARCB1 SMARCE1 SMC1B SMIM7 SNAI2 SNAI3 SNF8 SS18 SULF1 TACR3 TCEANC TMEM175 TMEM33 TMPO TMUB1 TMX3 TNC TRH TRIM59 TRIM62 TRPA1 TTL TXLNG TXNDC5 UBA2 USP12 USP6 UTF1 UTP18 UVSSA VAMP5 VPS26B WNT2 WNT5A ZFHX4 ZFP37 ZFTRAF1 ZNF250 ZNF501 ZNF547

Column: 44318_2025_526_MOESM5_ESM.xlsx-RNAi_Dataset-Gene_Compound
Genes (198): AAMP ABCC1 ABCC6 ABCD3 ABCD4 ABHD13 ACP7 ADCY10 ADH5 ADNP AKT1 ALPK3 AMBP AMT AP1S2 ARFGAP3 ARHGEF15 ATP11B ATRX BCL10 BMPR2 BTBD9 BTN3A3 C1QTNF9 CACNA1G CASP9 CBX4 CCND2 CD274 CD48 CD9 CDC45 CDKL5 CDT1 CEACAM6 CEACAM7 CELF5 CENPF CHRFAM7A CHRNB3 CKM CMTM5 COL14A1 COL25A1 CORO1A CPD CREBL2 CRTAM CTNNB1 CTNNBIP1 CUL9 DAG1 DDR1 DDX60 DGKG DIPK1A DNAI1 DPP10 DRC9 DUSP3 EPHA8 ERCC6L2 FABP4 FBXO22 FCN1 FES FFAR1 FGD4 FN1 FNBP1L GEMIN2 GH1 GNG4 GPR149 GPR85 GTPBP2 H4C9 HHAT HIPK1 HPGD HPN HPRT1 HSD11B2 ING3 IRS4 KAT2A KAT6A KCNK2 KCNT1 KIF5C KLC4 KLF11 LHX4 LSG1 MAGEA1 MASP1 MBD3L2B MBOAT1 MDM4 MPRIP MTHFD1L MYLK2 MYO3B NEDD8-MDP1 NELFA NKIRAS1 NQO1 NRN1 NUDT12 NUDT18 OAS1 OAT OLIG3 P3H2 PDE6C PIK3C2B PIP5KL1 PLAA PLAU PLK2 PRDM7 PRKX PRPF19 PTGIR PTK2B PTPRE PTPRG PTPRN2 RAB19 RALGAPA2 RASA4B RASD2 RASL10A RBM23 RCAN1 RECQL5 RING1 RIPK4 RNF130 RNF2 ROBO2 ROR1 RPL13 RPL14 RPS27A RSPO3 RYR1 S100A2 SAE1 SBK1 SEMA3F SERPINB10 SHH SLC25A4 SLC2A3 SLC35F3 SMARCD1 SORD SRSF2 SSX1 SSX3 SSX7 STON1-GTF2A1L STRBP STUM SUMO2 SVIL SYNJ1 TADA2A TADA2B TBC1D3 TERF1 TEX14 TGFBRAP1 TINF2 TMEM130 TMEM41A TNFRSF6B TRNAU1AP TULP3 UBE2E1 UBE2I UCK2 USP16 USP7 UTY VAMP4 WDR5 WWP2 XKRX ZBTB12 ZBTB20 ZBTB34 ZBTB39 ZDHHC11B ZDHHC20 ZNF180 ZNF493

Column: 44318_2025_526_MOESM5_ESM.xlsx-Deduplicated_for_CRISPR_Library-Gene_Compound
Genes (341): AAMP ABCC1 ABCC6 ABCD3 ABCD4 ABHD13 ACP7 ADCY10 ADH5 ADNP AEBP2 AKT1 ALPK3 AMBP AMT AP1S2 ARFGAP3 ARHGEF15 ARHGEF33 ATP11B ATRX B3GNT7 BACE1 BAZ2B BCL10 BHMT BMPR2 BRD9 BTBD9 BTN3A3 BUB3 C1QTNF9 C2CD2L C8orf82 CACNA1G CAPZA1 CASP9 CBX4 CCDC59 CCDC62 CCND2 CCNG1 CD27 CD274 CD48 CD9 CDC45 CDH11 CDK5RAP2 CDKL5 CDKN2B CDS1 CDT1 CEACAM6 CEACAM7 CELF5 CEMP1 CENPF CFAP119 CHRFAM7A CHRNA4 CHRNB3 CKM CMTM5 COL14A1 COL25A1 COMMD5 COPS8 CORO1A COX8C CPD CPLX2 CREBL2 CRH CRTAM CSTB CTNNB1 CTNNBIP1 CUL9 DAG1 DDR1 DDX60 DGKG DIPK1A DLEU7 DNAI1 DPP10 DRC9 DTL DUSP3 EEF1D EID3 ENPP6 EPHA8 ERCC6L2 EYA1 FABP4 FBXO21 FBXO22 FCN1 FES FFAR1 FGD4 FGF20 FN1 FNBP1L FNDC10 FOXC2 GADL1 GARIN1A GASK1A GDAP1 GEMIN2 GH1 GLG1 GLI4 GNG4 GPR149 GPR85 GPRIN2 GRINA GTPBP2 H2BC10 H4C9 HBM HHAT HIPK1 HOXA2 HOXA6 HOXD8 HPGD HPN HPRT1 HSD11B2 IFNA7 IFRD1 IMMP2L ING3 IRS4 IRX4 KAT2A KAT6A KCNK2 KCNT1 KIF5C KLC4 KLF11 KLK8 KRTAP9-8 LCE2B LGALS7B LHX4 LRRC26 LRRN3 LSG1 LSM14B LYAR MAGEA1 MANBAL MASP1 MAT2B MBD3L2B MBOAT1 MCCD1 MDM4 MEOX2 MICA MICALL2 MPRIP MROH6 MTHFD1L MYLK2 MYO3B NEDD8-MDP1 NELFA NIPAL2 NKIRAS1 NOP14 NPTX1 NQO1 NRN1 NUDT12 NUDT18 OAS1 OAT OLIG3 OR51A4 ORAI2 OTUD6B P3H2 PCGF3 PDE6C PFKL PIAS1 PIK3C2B PIP5KL1 PKP3 PLAA PLAU PLK2 POLR1B PPT2 PRDM7 PREP PRIMPOL PRKX PRPF19 PRRG3 PSAT1 PSCA PSKH2 PTGIR PTK2B PTPRE PTPRG PTPRN2 PXMP2 RAB19 RALGAPA2 RASA4B RASD2 RASEF RASL10A RBBP9 RBM23 RCAN1 RECQL5 RGS9 RIDA RING1 RIPK4 RNF130 RNF2 RNF212 ROBO2 ROR1 RPL13 RPL14 RPS21 RPS27A RSPH1 RSPO3 RYR1 S100A2 SACS SAE1 SBK1 SCX SELENOO SEMA3F SERPINB10 SHH SLC25A4 SLC2A12 SLC2A3 SLC35F3 SLC49A3 SLC4A1AP SLC9A1 SMARCB1 SMARCD1 SMARCE1 SMC1B SMIM7 SNAI2 SNAI3 SNF8 SORD SRSF2 SS18 SSX1 SSX3 SSX7 STON1-GTF2A1L STRBP STUM SULF1 SUMO2 SVIL SYNJ1 TACR3 TADA2A TADA2B TBC1D3 TCEANC TERF1 TEX14 TGFBRAP1 TINF2 TMEM130 TMEM175 TMEM33 TMEM41A TMPO TMUB1 TMX3 TNC TNFRSF6B TRH TRIM59 TRIM62 TRNAU1AP TRPA1 TTL TULP3 TXLNG TXNDC5 UBA2 UBE2E1 UBE2I UCK2 USP12 USP16 USP6 USP7 UTF1 UTP18 UTY UVSSA VAMP4 VAMP5 VPS26B WDR5 WNT2 WNT5A WWP2 XKRX ZBTB12 ZBTB20 ZBTB34 ZBTB39 ZDHHC11B ZDHHC20 ZFHX4 ZFP37 ZFTRAF1 ZNF180 ZNF250 ZNF493 ZNF501 ZNF547

Column: 44318_2025_526_MOESM5_ESM.xlsx-RNAi_WordCloud-Gene
Genes (88): AAMP AKT1 AMBP AMT AP1S2 ATRX BMPR2 BRD9 CBX4 CCND2 CCNQ CD9 CDC45 CEACAM6 CEACAM7 CELF5 COL14A1 COL25A1 CTNNB1 CTNNBIP1 CTSV CUL9 DRC9 FFAR1 FGD4 FN1 GEMIN2 GPR85 IRS4 KAT6A KCNK2 KCNT1 MBD3L2B MDM4 MOK NKIRAS1 NUDT12 NUDT18 OPHN1 PCGF3 PIAS1 PIP5KL1 PLAU PRDM7 PTK2B PTPRE RASA4B RASL10A RBL1 RBM23 RECQL5 RING1 ROR1 RPL14 RPS27A RSPO3 RYR1 SAE1 SBK1 SLC25A4 SLC2A3 SMARCD1 SRSF2 SS18 SSX1 SSX3 STRBP SUMO2 SYNJ1 TADA2B TERF1 TGFBRAP1 TICAM1 TINF2 TMEM203 TNFRSF6B TREX1 TRIP13 UBA2 UBE2E1 UBE2I USP7 UTY WDR5 ZBTB12 ZBTB34 ZDHHC20 ZNF493

Column: 44318_2025_526_MOESM5_ESM.xlsx-CRISPR_WordCloud-Gene
Genes (100): AFF3 AGTR1 AK8 ALDH5A1 AP4E1 ARF3 ARHGEF33 ARL4D BACE1 BHMT BPNT1 C11orf71 C15orf40 C18orf54 CALCA CCDC107 CCDC62 CD27 CD36 CDK5RAP2 CDKN2B CDS1 CDX4 CPT1B CRELD1 CUBN DFFA DKK1 DYDC1 EIF4EBP2 EPS8L1 FEZF1 FKBP11 FRG1 GARIN1A GCNA GLI4 GLT8D1 GPR18 GRM7 H3C4 HBM IFRD1 ISOC1 KCNK2 KIF21B KLK8 LGALS7B LRRN3 LSM14B MCCD1 MEIOC MEOX2 MYO18A NAPRT NIPAL2 NT5M OTUD6B PIAS1 PLPP2 PON2 PPM1N PREP PSAT1 PTPRM PXMP2 RAB33A RAB4A RAD21L1 RHOF RPS6KC1 RPUSD2 RSPH1 RTL5 SELENOO SERHL2 SHISAL2B SIK1 SLC16A13 SLC2A12 SNRNP27 SPACA9 SPRYD4 SS18 TANGO2 TBC1D22B TBCEL TEX12 TNS2 TRPA1 TSSK1B TUSC2 TXLNG UBXN6 USP53 USP6 UTS2B VPS26B ZGRF1 ZNF250

Column: 44318_2025_526_MOESM6_ESM.xlsx-Upregulated_in_Both-Gene
Genes (726): ABCA1 ABCA4 ABCA7 ABCC3 ACE ACHE ACSBG1 ACTA1 ADAM19 ADAM8 ADAMTS10 ADAMTS14 ADAMTS15 ADAMTS17 ADAMTS2 ADCY5 ADGRD1 ADGRG1 ADRA2A ADRA2C ADRB1 AHRR ALDH3B1 ALKAL2 ALPG ALPP ALS2CL ANGPTL4 ANKRD24 ANKRD29 ANKRD33B ANKRD65 ANO1 ANO9 ANPEP ANXA3 AOPEP APBA1 APLN APOE APOL6 AQP1 AQP3 ARHGAP4 ARHGEF28 ARL4C ARMC12 ARSA ARSG ASCL2 ASMTL ASS1 ATCAY ATF7IP ATP1A2 ATP1A3 ATP2A3 AZIN2 AZU1 B3GNT7 BBC3 BBOF1 BDNF BGN BIK BMF BOC BSN BTG2 C11orf96 C14orf132 C1QTNF1 C1QTNF5 C1orf226 C2CD4B CA4 CABLES1 CACNA1B CACNA1C CACNA1I CACNG8 CALCOCO1 CAMK1D CAPN12 CAPS CARD10 CATSPERG CCDC191 CCNA1 CD24 CD248 CD36 CD70 CD82 CDH1 CDH3 CDKN1A CDKN1C CELF5 CEMIP CEND1 CERS4 CFAP251 CGB7 CHN2 CHRNA4 CILP CILP2 CIMAP1B CITED4 CLDN11 CLDN4 CLIP2 CLIP3 CLSTN2 CLU CNFN COL11A2 COL12A1 COL15A1 COL16A1 COL18A1 COL1A1 COL27A1 COL2A1 COL4A1 COL4A2 COL4A4 COL5A1 COL5A3 COL6A2 COL7A1 COMP COX6B2 CPZ CRB2 CREB3L1 CREBRF CRISPLD2 CRYM CSDC2 CTHRC1 CTSS CTTNBP2 CXCR4 CYP26A1 DACT3 DDIT4 DEGS2 DENND1C DENND2A DENND3 DEPP1 DHRS2 DIO3 DLK1 DLX3 DLX5 DNAH1 DNAI3 DRAXIN DSP DTX1 DTX4 DUOX2 DUSP5 DYRK1B EBF4 ECEL1 EDN2 EFNB1 EGLN3 EGR2 EGR3 ELAVL3 ELL2 EMILIN2 ENG ENPP1 ENTPD8 ENTREP1 EPAS1 EPHA4 ETV7 FADS3 FAM110C FAM131B FAM167A FAM229A FAM43A FAS FAXDC2 FBLN5 FBN3 FHDC1 FILIP1L FLT1 FLT3LG FLT4 FMN1 FOXE1 FOXL2 FOXQ1 FRAS1 FRG2C FSCN2 FTCD FXYD7 GAB3 GABRE GADD45G GALNT6 GARIN5A GAS7 GCGR GCNT1 GDF15 GDNF GFPT2 GFRA1 GFRA2 GGN GGT1 GGT5 GIPR GLIS3 GLT1D1 GMPR GNA14 GNAO1 GOLGA8N GPR50 GPRC5A GPT GPX3 GRID1 GRIN2C GSN H1-2 H2AC6 H2AC8 H2BC12 H2BC18 H2BC21 H2BC4 H2BC5 H2BC8 H3C10 H3C15 H3C6 H3Y1 H3Y2 H4C14 H4C15 H4C16 H4C8 HAP1 HGFAC HIF3A HIVEP3 HLA-B HLA-C HMCN2 HMGCS2 HNRNPCL1 HPCA HPSE HRH3 HRK HSD17B14 HTRA1 IER3 IFITM1 IFITM10 IFITM2 IFITM3 IGFBP2 IGFBP4 IGFBP6 IGFN1 IGSF8 IL11 IL11RA IL15RA IL32 IL3RA IL6R IMPG2 INPP5D INSRR IQCN IQSEC3 IRF9 IRGM IRX1 IRX4 ISLR ISLR2 ISM2 ITGA8 ITGB2 IZUMO4 JAK3 JPH3 JPH4 KALRN KANK3 KCNA1 KCNA7 KCNB1 KCNC3 KCNG2 KCNH1 KCNH3 KCNJ8 KCNK13 KCNK15 KCNK6 KCNN3 KCNN4 KDM4E KHDC1L KIAA1549L KIF12 KIF17 KIF25 KIF5C KIT KLC3 KLC4 KLF18 KLF4 KLF8 KLHDC7A KLK10 KNDC1 KRT17 KRT18 KRT80 L1CAM LAMA4 LBH LCNL1 LDHD LEUTX LFNG LGALS3BP LGALS9 LGI4 LHX6 LINGO3 LIPG LOXL4 LPIN3 LRATD2 LRP2 LRRC15 LRRC32 LRRC4B LSMEM1 LTBP2 LTK LY6H LYN LYPD1 LYPD3 LYPD5 LZTS1 MAL MAMLD1 MAPK15 MBD3L2 MBD3L2B MBD3L3 MBP MCOLN3 MDGA1 MFAP4 MFGE8 MICALL2 MMEL1 MMP2 MMRN2 MROH1 MSC MST1 MUC4 MVP MXD4 MYBPC2 MYCN MYLK3 MYO1F NAT16 NATD1 NCCRP1 NDRG1 NES NFE2 NFKBIZ NGFR NHSL2 NID2 NKAIN4 NKD1 NLRP6 NOG NPPB NPR3 NPTX2 NPTXR NR4A1 NRXN2 NSMF NTN4 NTRK1 NTRK3 NUAK2 NUPR1 NXNL2 OGDHL OLFML3 OPRD1 OTOF OXTR P2RY8 PAPLN PAPPA PBXIP1 PCDHB12 PCDHGA10 PCDHGA4 PCDHGA5 PDE2A PDE4C PDGFRB PELI2 PEX11G PGBD5 PGF PGPEP1 PHLDA3 PI3 PIERCE2 PIK3IP1 PIM1 PINK1 PIP5KL1 PLA2G4C PLAC8 PLAGL1 PLAU PLAUR PLEKHA2 PLEKHA7 PLEKHG4B PLIN4 PLIN5 PLK5 PLLP PLPP3 PLXNB3 PLXNC1 PNMA2 PNPLA7 PNRC1 PODN PODXL POLN POU2F2 POU3F1 POU3F3 PPFIA4 PPL PPM1H PPP1R14A PPP1R3C PRAG1 PRAMEF1 PRAMEF11 PRAMEF12 PRAMEF14 PRAMEF15 PRAMEF2 PRAMEF20 PRAMEF26 PRAMEF27 PRAMEF4 PRAMEF5 PRAMEF6 PRAMEF7 PRAMEF8 PRAMEF9 PRAP1 PRMT8 PROC PRSS56 PRTN3 PSAPL1 PSD2 PTGDS PTPRN PTPRU PYGM QPRT RAB20 RAB37 RAB43 RAC2 RAI2 RAPGEF3 RARRES2 RASA4 RASA4B RASD1 RASGEF1C RASGRF1 RASL11A RASSF4 RBKS RBM24 RBP4 RBP7 RET RFPL2 RFPL4A RFPL4B RGL1 RGS16 RGS20 RGS5 RIMBP2 RIN3 RNF152 ROBO3 RPS6KA2 RRAD RTBDN RUNX2 S100A4 S100A6 S1PR3 SAMD9 SAT1 SBSPON SCARA5 SCART1 SCN5A SCRT1 SCUBE1 SEL1L3 SELENOM SEMA3B SERPINE1 SFRP1 SFRP2 SH2D3A SH2D3C SHANK1 SHANK3 SHE SHROOM1 SIK1 SIPA1L2 SIRT4 SLC13A3 SLC16A10 SLC16A6 SLC1A3 SLC24A4 SLC34A2 SLC6A3 SLC8A2 SLFN5 SLIT1 SLPI SMIM10L2A SMIM24 SNAI1 SNAI3 SNCAIP SNED1 SOCS1 SOWAHD SOX3 SP5 SPACA6 SPN SPOCK2 SPON2 SPTB SPTBN5 SQSTM1 SRPX ST6GALNAC2 ST6GALNAC5 ST8SIA5 STAC2 STARD13 STC2 STING1 STOX2 STRA6 STRC STX11 SYNE3 SYNPO SYT12 SYT17 SYT2 SYT6 TAF11L12 TAF11L14 TAMALIN TBC1D10C TBC1D2 TBX3 TBX4 TCERG1L TCF15 TCHH TCN2 TCP11L2 TFAP2C TGM2 THSD4 TIAM2 TIMP3 TINCR TJP3 TLL2 TLR2 TLR3 TMC4 TMEM119 TMEM130 TMEM151A TMEM37 TMEM86A TMPRSS9 TMSB4X TNFAIP2 TNFAIP3 TNIK TNNC1 TNNI1 TNNT2 TNXB TOM1L2 TP53INP1 TPPP3 TPRX1 TRABD2A TRAPPC6A TRIB2 TRIL TRIM22 TRIM43 TRIM43B TRIM48 TRIM49 TRIM49B TRIM49C TRIM49D1 TRIM49D2 TRIM6 TRIM64 TRIM64B TRIM67 TRIM71 TRPV3 TSC22D3 TSNAXIP1 TSPAN10 TSPAN18 TTC9 TVP23C-CDRT4 TWIST2 TXNIP TYMP UBA7 UBE2QL1 ULBP1 USH1G VASN VAT1L VCAN VDR VGF VLDLR VMAC VSIR WDR86 WIPI1 WNT2B WNT3A WNT6 YPEL2 YPEL3 YPEL4 ZCCHC12 ZNF155 ZNF20 ZNF221 ZNF224 ZNF225 ZNF230 ZNF233 ZNF280A ZNF283 ZNF383 ZNF404 ZNF433 ZNF45 ZNF469 ZNF528 ZNF585A ZNF610 ZNF667 ZNF699 ZNF763 ZNF844 ZNF878 ZSCAN4 ZSCAN5B ZSWIM4

Column: 44318_2025_526_MOESM6_ESM.xlsx-Upregulated_in_Both-gene_name
Genes (724): ABCA1 ABCA4 ABCA7 ABCC3 ACE ACHE ACSBG1 ACTA1 ADAM19 ADAM8 ADAMTS10 ADAMTS14 ADAMTS15 ADAMTS17 ADAMTS2 ADCY5 ADGRD1 ADGRG1 ADRA2A ADRA2C ADRB1 AHRR ALDH3B1 ALKAL2 ALPG ALPP ALS2CL ANGPTL4 ANKRD24 ANKRD29 ANKRD33B ANKRD65 ANO1 ANO9 ANPEP ANXA3 AOPEP APBA1 APLN APOE APOL6 AQP1 AQP3 ARHGAP4 ARHGEF28 ARL4C ARMC12 ARSA ARSG ASCL2 ASMTL ASS1 ATCAY ATF7IP ATP1A2 ATP1A3 ATP2A3 AZIN2 AZU1 B3GNT7 BBC3 BBOF1 BDNF BGN BIK BMF BOC BSN BTG2 C11orf96 C14orf132 C1QTNF1 C1QTNF5 C1orf226 C2CD4B CA4 CABLES1 CACNA1B CACNA1C CACNA1I CACNG8 CALCOCO1 CAMK1D CAPN12 CAPS CARD10 CATSPERG CCDC191 CCNA1 CD24 CD248 CD36 CD70 CD82 CDH1 CDH3 CDKN1A CDKN1C CELF5 CEMIP CEND1 CERS4 CFAP251 CGB7 CHN2 CHRNA4 CILP CILP2 CIMAP1B CITED4 CLDN11 CLDN4 CLIP2 CLIP3 CLSTN2 CLU CNFN COL11A2 COL12A1 COL15A1 COL16A1 COL18A1 COL1A1 COL27A1 COL2A1 COL4A1 COL4A2 COL4A4 COL5A1 COL5A3 COL6A2 COL7A1 COMP COX6B2 CPZ CRB2 CREB3L1 CREBRF CRISPLD2 CRYM CSDC2 CTHRC1 CTSS CTTNBP2 CXCR4 CYP26A1 DACT3 DDIT4 DEGS2 DENND1C DENND2A DENND3 DEPP1 DHRS2 DIO3 DLK1 DLX3 DLX5 DNAH1 DNAI3 DRAXIN DSP DTX1 DTX4 DUOX2 DUSP5 DYRK1B EBF4 ECEL1 EDN2 EFNB1 EGLN3 EGR2 EGR3 ELAVL3 ELL2 EMILIN2 ENG ENPP1 ENTPD8 ENTREP1 EPAS1 EPHA4 ETV7 FADS3 FAM110C FAM131B FAM167A FAM229A FAM43A FAS FAXDC2 FBLN5 FBN3 FHDC1 FILIP1L FLT1 FLT3LG FLT4 FMN1 FOXE1 FOXL2 FOXQ1 FRAS1 FRG2C FSCN2 FTCD FXYD7 GAB3 GABRE GADD45G GALNT6 GARIN5A GAS7 GCGR GCNT1 GDF15 GDNF GFPT2 GFRA1 GFRA2 GGN GGT1 GGT5 GIPR GLIS3 GLT1D1 GMPR GNA14 GNAO1 GOLGA8N GPR50 GPRC5A GPT GPX3 GRID1 GRIN2C GSN H1-2 H2AC19 H2AC6 H2AC8 H2BC12 H2BC18 H2BC21 H2BC5 H3C10 H3C15 H3C6 H4C14 H4C15 H4C16 H4C8 HAP1 HGFAC HIF3A HIVEP3 HLA-B HLA-C HMCN2 HMGCS2 HNRNPCL1 HPCA HPSE HRH3 HRK HSD17B14 HTRA1 IER3 IFITM1 IFITM10 IFITM2 IFITM3 IGFBP2 IGFBP4 IGFBP6 IGFN1 IGSF8 IL11 IL11RA IL15RA IL32 IL3RA IL6R IMPG2 INPP5D INSRR IQCN IQSEC3 IRF9 IRGM IRX1 IRX4 ISLR ISLR2 ISM2 ITGA8 ITGB2 IZUMO4 JAK3 JPH3 JPH4 KALRN KANK3 KCNA1 KCNA7 KCNB1 KCNC3 KCNG2 KCNH1 KCNH3 KCNJ8 KCNK13 KCNK15 KCNK6 KCNN3 KCNN4 KDM4E KHDC1L KIAA1549L KIF12 KIF17 KIF25 KIF5C KIT KLC3 KLC4 KLF18 KLF4 KLF8 KLHDC7A KLK10 KNDC1 KRT17 KRT18 KRT80 L1CAM LAMA4 LBH LCNL1 LDHD LEUTX LFNG LGALS3BP LGALS9 LGI4 LHX6 LINGO3 LIPG LOXL4 LPIN3 LRATD2 LRP2 LRRC15 LRRC32 LRRC4B LSMEM1 LTBP2 LTK LY6H LYN LYPD1 LYPD3 LYPD5 LZTS1 MAL MAMLD1 MAPK15 MBD3L2 MBD3L3 MBP MCOLN3 MDGA1 MFAP4 MFGE8 MICALL2 MMEL1 MMP2 MMRN2 MROH1 MSC MST1 MUC4 MVP MXD4 MYBPC2 MYCN MYLK3 MYO1F NAT16 NATD1 NCCRP1 NDRG1 NES NFE2 NFKBIZ NGFR NHSL2 NID2 NKAIN4 NKD1 NLRP6 NOG NPPB NPR3 NPTX2 NPTXR NR4A1 NRXN2 NSMF NTN4 NTRK1 NTRK3 NUAK2 NUPR1 NXNL2 OGDHL OLFML3 OPRD1 OTOF OXTR P2RY8 PAPLN PAPPA PBXIP1 PCDHB12 PCDHGA10 PCDHGA4 PCDHGA5 PDE2A PDE4C PDGFRB PELI2 PEX11G PGBD5 PGF PGPEP1 PHLDA3 PI3 PIERCE2 PIK3IP1 PIM1 PINK1 PIP5KL1 PLA2G4C PLAC8 PLAGL1 PLAU PLAUR PLEKHA2 PLEKHA7 PLEKHG4B PLIN4 PLIN5 PLK5 PLLP PLPP3 PLXNB3 PLXNC1 PNMA2 PNPLA7 PNRC1 PODN PODXL POLN POU2F2 POU3F1 POU3F3 PPFIA4 PPL PPM1H PPP1R14A PPP1R3C PRAG1 PRAMEF1 PRAMEF11 PRAMEF12 PRAMEF14 PRAMEF15 PRAMEF2 PRAMEF20 PRAMEF26 PRAMEF27 PRAMEF4 PRAMEF5 PRAMEF6 PRAMEF7 PRAMEF8 PRAMEF9 PRAP1 PRMT8 PROC PRSS56 PRTN3 PSAPL1 PSD2 PTGDS PTPRN PTPRU PYGM QPRT RAB20 RAB37 RAB43 RAC2 RAI2 RAPGEF3 RARRES2 RASA4 RASA4B RASD1 RASGEF1C RASGRF1 RASL11A RASSF4 RBKS RBM24 RBP4 RBP7 RET RFPL2 RFPL4A RFPL4B RGL1 RGS16 RGS20 RGS5 RIMBP2 RIN3 RNF152 ROBO3 RPS6KA2 RRAD RTBDN RUNX2 S100A4 S100A6 S1PR3 SAMD9 SAT1 SBSPON SCARA5 SCART1 SCN5A SCRT1 SCUBE1 SEL1L3 SELENOM SEMA3B SERPINE1 SFRP1 SFRP2 SH2D3A SH2D3C SHANK1 SHANK3 SHE SHROOM1 SIK1 SIPA1L2 SIRT4 SLC13A3 SLC16A10 SLC16A6 SLC1A3 SLC24A4 SLC34A2 SLC6A3 SLC8A2 SLFN5 SLIT1 SLPI SMIM10L2A SMIM24 SNAI1 SNAI3 SNCAIP SNED1 SOCS1 SOWAHD SOX3 SP5 SPACA6 SPN SPOCK2 SPON2 SPTB SPTBN5 SQSTM1 SRPX SSU72L1 SSU72L2 SSU72L4 SSU72L5 ST6GALNAC2 ST6GALNAC5 ST8SIA5 STAC2 STARD13 STC2 STING1 STOX2 STRA6 STRC STX11 SYNE3 SYNPO SYT12 SYT17 SYT2 SYT6 TAMALIN TBC1D10C TBC1D2 TBX3 TBX4 TCERG1L TCF15 TCHH TCN2 TCP11L2 TFAP2C TGM2 THSD4 TIAM2 TIMP3 TINCR TJP3 TLL2 TLR2 TLR3 TMC4 TMEM119 TMEM130 TMEM151A TMEM37 TMEM86A TMPRSS9 TMSB4X TNFAIP2 TNFAIP3 TNIK TNNC1 TNNI1 TNNT2 TNXB TOM1L2 TP53INP1 TPPP3 TPRX1 TRABD2A TRAPPC6A TRIB2 TRIL TRIM22 TRIM43 TRIM43B TRIM48 TRIM49 TRIM49B TRIM49C TRIM49D1 TRIM49D2 TRIM6 TRIM64 TRIM64B TRIM67 TRIM71 TRPV3 TSC22D3 TSNAXIP1 TSPAN10 TSPAN18 TTC9 TVP23C-CDRT4 TWIST2 TXNIP TYMP UBA7 UBE2QL1 ULBP1 USH1G VASN VAT1L VCAN VDR VGF VLDLR VMAC VSIR WDR86 WIPI1 WNT2B WNT3A WNT6 YPEL2 YPEL3 YPEL4 ZCCHC12 ZNF155 ZNF20 ZNF221 ZNF224 ZNF225 ZNF230 ZNF233 ZNF280A ZNF283 ZNF383 ZNF404 ZNF433 ZNF45 ZNF469 ZNF528 ZNF585A ZNF610 ZNF667 ZNF699 ZNF763 ZNF844 ZNF878 ZSCAN4 ZSCAN5B ZSWIM4

Column: 44318_2025_526_MOESM6_ESM.xlsx-Downregiulated_in_Both-Gene
Genes (221): ADAM11 ADCY7 ADGRB2 AIFM3 AKAP5 ARHGAP11A ARHGAP19 ARHGAP8 ATAD5 AUNIP B4GALNT1 BIRC5 BRCA1 BRCA2 BRIP1 BUB1 C12orf75 C5orf34 CABLES2 CAMK1 CBFA2T3 CCBE1 CCDC74A CCNA2 CCNE2 CDC25A CDC25C CDC45 CDC6 CDCA3 CDCA5 CDCA7 CDCA8 CDK1 CDR2L CDX2 CENPH CENPK CENPM CENPS-CORT CENPU CENPW CEP15 CEP55 CHAF1B CHRNA5 CHST6 CIP2A CKAP2L CKS1B CLSPN COXFA4L3 CPAP CPNE2 CTSV CXADR CYP2S1 DBNDD1 DDIAS DLGAP5 DNA2 DSCC1 DTL E2F1 E2F2 E2F7 E2F8 EME1 ERBB3 ERCC6L ERICH5 ESCO2 EXO1 EXPH5 FAM163B FANCB FANCD2 FANCI FEN1 FIRRM FNDC5 GATM GINS1 GINS2 GINS3 GINS4 GJB2 GPRC5B GPSM2 GUCY1B1 HASPIN HAT1 HJURP HOXA10 HOXA3 HOXC10 HOXC9 HSD11B2 HSPA12A IFNLR1 IGFLR1 IGSF9B INAVA IRF5 ITPRIPL1 KAZALD1 KBTBD11 KBTBD8 KCNAB3 KCNH2 KCNJ4 KIF11 KIF14 KIF15 KIF18B KIF20B KIF23 KIF4A KNL1 KNSTRN LGR6 LHX2 LOC102724560 LRRN1 MAD2L1 MCM10 MCM5 MCM8 MELK MESP1 MND1 MNS1 MNX1 MSI1 MTFR2 MYBL1 MYBL2 MYCBP MYRF MYT1 NCAPG NCAPH NDC1 NDC80 NEK2 NEURL1B NFAM1 NID1 NKAIN1 NKX2-3 NR2F2 NUDT1 NUSAP1 PAQR5 PBK PCDH9 PCLAF PDIA2 PIF1 PITX2 PLCH2 PLK4 POLA2 POLE2 PRDM16 PRPS2 PRRT4 PXYLP1 RAD51AP1 RAD54B RASEF RELL1 RFC3 RFC4 RHBDL3 RIPPLY3 RPH3AL RRM1 RRM2 RUMY1 RUMY2 RUMY3 RUMY4 SAPCD2 SASS6 SEMA3D SGO1 SGO2 SHANK2 SHD SHISAL1 SKA1 SKA3 SKP2 SLC38A3 SLC45A3 SMC2 SNX10 SPAG5 SPC24 SPC25 SSTR2 STRIP2 STUM TERT TEX30 TICRR TIPIN TMEM54 TMSB15A TNFSF12 TRIP13 TSPAN33 UBE2T UHRF1 WDHD1 WDR76 XRCC2 YEATS4 ZNF367 ZWINT

Column: 44318_2025_526_MOESM6_ESM.xlsx-Downregiulated_in_Both-gene_name
Genes (220): ADAM11 ADCY7 ADGRB2 AIFM3 AKAP5 ARHGAP11A ARHGAP19 ARHGAP8 ATAD5 AUNIP B4GALNT1 BIRC5 BRCA1 BRCA2 BRIP1 BUB1 C12orf75 C5orf34 CABLES2 CAMK1 CBFA2T3 CCBE1 CCDC74A CCNA2 CCNE2 CDC25A CDC25C CDC45 CDC6 CDCA3 CDCA5 CDCA7 CDCA8 CDK1 CDR2L CDX2 CENPH CENPK CENPM CENPS-CORT CENPU CENPW CEP15 CEP55 CHAF1B CHRNA5 CHST6 CIP2A CKAP2L CKS1B CLSPN COXFA4L3 CPAP CPNE2 CTSV CXADR CYP2S1 DBNDD1 DDIAS DLGAP5 DNA2 DSCC1 DTL E2F1 E2F2 E2F7 E2F8 EME1 ERBB3 ERCC6L ERICH5 ESCO2 EXO1 EXPH5 FAM163B FANCB FANCD2 FANCI FEN1 FIRRM FNDC5 GATM GINS1 GINS2 GINS3 GINS4 GJB2 GPRC5B GPSM2 GUCY1B1 HASPIN HAT1 HJURP HOXA10 HOXA3 HOXC10 HOXC9 HSD11B2 HSPA12A IFNLR1 IGFLR1 IGSF9B INAVA IRF5 ITPRIPL1 KAZALD1 KBTBD11 KBTBD8 KCNAB3 KCNH2 KCNJ4 KIF11 KIF14 KIF15 KIF18B KIF20B KIF23 KIF4A KNL1 KNSTRN LGR6 LHX2 LRRN1 MAD2L1 MCM10 MCM5 MCM8 MELK MESP1 MND1 MNS1 MNX1 MSI1 MTFR2 MYBL1 MYBL2 MYCBP MYRF MYT1 NCAPG NCAPH NDC1 NDC80 NEK2 NEURL1B NFAM1 NID1 NKAIN1 NKX2-3 NR2F2 NUDT1 NUSAP1 PAQR5 PBK PCDH9 PCLAF PDIA2 PIF1 PITX2 PLCH2 PLK4 POLA2 POLE2 PRDM16 PRPS2 PRRT4 PXYLP1 RAD51AP1 RAD54B RASEF RELL1 RFC3 RFC4 RHBDL3 RIPPLY3 RPH3AL RRM1 RRM2 RUMY1 RUMY2 RUMY3 RUMY4 SAPCD2 SASS6 SEMA3D SGO1 SGO2 SHANK2 SHD SHISAL1 SKA1 SKA3 SKP2 SLC38A3 SLC45A3 SMC2 SNX10 SPAG5 SPC24 SPC25 SSTR2 STRIP2 STUM TERT TEX30 TICRR TIPIN TMEM54 TMSB15A TNFSF12 TRIP13 TSPAN33 UBE2T UHRF1 WDHD1 WDR76 XRCC2 YEATS4 ZNF367 ZWINT
